Source: Rummagene, which extracts columns of genes from supplementary tables. Genes are given as human symbols even where the study used another organism, and not in the table's order.

Genes (25): ACAN, ACTA2, CD34, COL1A1, CTSK, DCN, IBSP, JCHAIN, KIT, LUM, MMP9, MS4A1, MYL1, MYL11, MYOG, NKG7, PECAM1, RGS5, RUNX2, SFRP2, SPP1, TNNT2, TPSAB1, TPSB2, VWF
Column: 13045_2024_1598_MOESM1_ESM.pdf-0-Unnamed_0

Genes (33): ACP5, BANK1, BLK, CLEC14A, COL11A2, COMP, CPA3, CRISPLD1, DNAAF1, EFEMP1, EMCN, FCRL1, GZMB, HAPLN1, HDC, IL1B, JCHAIN, KLRK1, LIME1, MS4A1, MS4A2, MZB1, NKG7, OCSTAMP, PAX5, PKHD1L1, PTPRB, TNFRSF17, TPPP3, TPSAB1, TPSB2, VWF, XCL2
Column: 13045_2024_1598_MOESM1_ESM.pdf-0-CPE

Genes (25): ACTA2, ACTG2, ADAMDEC1, CD34, COL4A1, COMP, CXCL14, FAP, FBLN2, FN1, IGF1, ITM2A, MCAM, MYH11, MYL9, PDGFRB, PECAM1, PLA2G2A, PLVAP, RGS5, TAGLN, THY1, TPM1, TPM2, VCAN
Column: 13045_2024_1598_MOESM2_ESM.pdf-0-Unnamed_1

Paper: PMC11337771
